Paper: PMC9893928 (part 1 of 3)
Source: Rummagene, which extracts columns of genes from supplementary tables. Genes are given as human symbols even where the study used another organism, and not in the table's order.

Column: Table_2.xlsx-DGEA_progenitor_DC_TC_vs_HT-Unnamed_0
Caption: Click here for additional data file
Genes (248): A1BG, ACY3, AFF3, AHNAK, ALOX5, ANAPC16, ANXA6, AOAH, ARF5, ARF6, ASAP1, ATP5IF1, ATP6V0C, BACC1, BATF3, BAZ1A, BBLN, BCL7C, BST2, BTG1, C1orf54, CA2, CACNA2D3, CADM1, CALR, CAMK2D, CAPG, CARD16, CASP1, CCDC126, CCND1, CD1C, CD4, CD52, CD69, CFAP73, CFP, CKS2, CLDND1, CLEC10A, CLEC2B, CLEC4A, CLEC9A, CLNK, COMMD6, COXFA4L3, CPNE3, CPVL, CRIP1, CSTA, CSTB, CTNNB1, CTNNBIP1, CTNND1, CTSH, CTSL, CXCL9, CYB5A, CYB5R3, DBNDD2, DDIT4, DNAJB1, DNASE1L3, DOK2, DPYD, DPYSL2, DUSP4, EEF1A1, EEF1G, EIF5B, ENHO, ENO1, ENPP1, EPSTI1, FABP5, FAM107B, FCER1G, FGL2, FIS1, FOSL2, FSCN1, FYN, G0S2, GCSAM, GLIPR2, GNAO1, GNB4, GPR183, GPX4, GSN, GYPC, HERPUD1, HLA-A, HLA-B, HLA-E, HNRNPH1, HSBP1, HSP90AA1, HSP90AB1, HSPA1A, HSPA1B, HSPA5, IDH3A, IDO1, IFI16, IFI30, IFI6, IFNGR1, IGFLR1, IGSF6, IL18, IL1B, IL2RG, IL4I1, IRF1, IRF8, ISG15, ISG20, ITGAE, JAML, JPT1, LAMP3, LAP3, LDHA, LGALS1, LIMA1, LMNA, LST1, LTB, LY6E, LYSMD2, LYST, LYZ, MARCKS, MARCKSL1, METRNL, MGST1, MIF, MSI2, MT2A, MTDH, MX1, MX2, MYCBP2, NAAA, NACA, NCF2, NCOR2, NIBAN1, NMT1, NOP53, P2RY13, P2RY6, PDIA6, PEA15, PFDN5, PIP4K2A, PLCG2, PLEK, PNRC1, POMP, PPIB, PPM1N, PPP1R15A, PPP1R1A, PPT1, PRDM16, PSIP1, PSMB9, PSME2, PSTPIP2, PTPRE, PYCARD, RAB13, RAB29, RAB7B, RACK1, RAPGEF4, RBIS, RELT, RGCC, RGS2, RNASEH2C, RNASEK, RNF130, RNF144B, RUNX3, S100A10, S100A2, S100A4, S100A6, S100B, SAT1, SDF2L1, SELL, SERP1, SERPINB1, SFT2D2, SFTPD, SH3BGRL3, SHTN1, SIGLEC10, SLAMF7, SMAP1, SMAP2, SNAP29, SNX22, SNX3, SOX4, SPCS2, SSB, STAT1, SUB1, SVIP, SYCE1L, SYNGR1, TACSTD2, TAGAP, TAGLN2, TAP1, TAP2, TIMP1, TMEM123, TMEM14A, TMEM14B, TMEM14C, TMEM265, TMEM97, TNF, TNFRSF13C, TNFSF10, TPT1, TRAPPC5, TSPO, TXN, TXNIP, TYMP, TYROBP, UBE2E2, UQCRB, VIM, WARS1, WDFY4, XCR1, ZFP36, ZFP36L2, ZNF385A, ZYX

Column: Table_2.xlsx-DGEA_actDC_TC_vs_HT-Unnamed_0
Caption: Click here for additional data file
Genes (303): ACOT9, ACSL4, ACTN4, ADAM28, AGO2, AHNAK, AKAP13, ANKRD10, ANKRD11, ANXA2, ANXA6, AP2S1, APOC1, APPL1, APRT, ARF5, ARHGAP22, ARHGDIB, ARID1B, ARL8B, ARPP19, ATF5, ATP1B3, ATP2B1, BACH1, BASP1, BATF, BATF3, BID, BIRC3, BMAL2, BTF3, BZW1, C1QBP, C1orf56, CALCRL, CALHM6, CALM1, CALM2, CARD16, CBX6, CCL17, CCL22, CCR7, CD1E, CD200, CD274, CD44, CD52, CD70, CD80, CD86, CD99, CDC42SE1, CDK2, CELF2, CEP350, CFP, CHCHD2, CLEC10A, CLEC7A, CMTM6, COMMD6, COTL1, COX17, COXFA4L3, CREM, CRLF2, CSF2RB, CST7, CTNNB1, CTSC, CTSH, CXCL16, CXCL8, CXCL9, CYTIP, DHRS7, DNAJB1, DNASE1L3, DUSP4, DYNLT1, EDEM1, EEF1B2, EEF1G, EID1, EIF3K, EIF3L, ENPP4, EPB41L3, ERGIC2, ETS1, FILIP1L, FKBP2, FKBP5, FLOT2, FLT3, FMNL1, FNBP1, FOS, FOSL2, FOXP1, FTH1, FYB1, FYTTD1, GABARAPL2, GADD45B, GLIPR1, GLIPR2, GLRX5, GLS, GOLGB1, GPR157, GRINA, GSTP1, H1-3, H2AC19, H4C3, HLA-DMA, HLA-DPA1, HLA-DPB1, HLA-DQA1, HLA-DQA2, HLA-DQB1, HLA-DQB2, HLA-DRA, HLA-DRB5, HNRNPA1, HNRNPH1, HSP90AA1, HSPA1A, HSPH1, IDO1, IER2, IFNGR1, IGFLR1, IL18, IL1R1, IL22RA2, IL2RA, IL4I1, IL7R, INSM1, IQGAP1, IRF4, IRF8, ISCU, ISG15, ISG20, ITGA4, ITGB2, ITPRIPL2, JAML, JUNB, KDM2B, LAMTOR4, LGALS1, LGALS2, LIMCH1, LIMD2, LMNB1, LRRFIP1, LST1, LTB, LY6E, LY75, LYPD3, LYZ, MALT1, MAP3K1, MAP3K13, MAP4K4, MAPK8, MARCKSL1, MBNL1, MCOLN2, MIS18BP1, MRPS33, MS4A7, MT2A, MTHFD2, MTSS1, MYO1G, MZT2B, NAA25, NABP1, NACA, NAMPT, NCCRP1, NDUFA12, NDUFB2, NDUFB8, NET1, NFAT5, NFKB1, NFKBIZ, NINJ1, NME2, NPM1, NR4A2, NR4A3, NRIP1, NUB1, NXT1, OGFRL1, OLA1, OSTC, P2RY8, PANK3, PDCL3, PFDN5, PFKFB3, PLAAT3, PLEK, PLEKHA5, POLD1, PPP1R14A, PPP1R15B, PPP3CA, PRMT9, PRRC2C, PTBP3, PTEN, PTPN1, PTPN2, PTRHD1, PYCARD, RAB11FIP1, RAB13, RACK1, RAD21, RAMP1, RAPGEF1, REL, REPIN1, RTN4, RUBCN, RUFY3, S100A10, S100A11, S100A4, S100A6, S1PR1, SAT1, SERPINF1, SERPINF2, SH3BGRL3, SIPA1L1, SLAMF7, SLC1A2, SLC20A1, SLC25A5, SLC38A1, SLC38A2, SLC44A1, SLC7A11, SLC9A9, SNRPF, SOCS2, SOD2, SPATS2L, SPECC1, SPI1, SPIB, SRGN, ST8SIA4, STAT1, STAT5A, STK4, TIFAB, TIMP1, TMEM14B, TMEM14C, TMEM176B, TNFRSF9, TNIP1, TOMM6, TPM3, TPM4, TPRKB, TPT1, TREML1, TRIB1, TSPAN33, TSPO, TXN, TXNIP, U2AF1L4, UBD, UBE2F, UGCG, UPF2, UVRAG, VAMP5, VMO1, VMP1, WARS1, WNK1, YBX3, YWHAZ, ZBTB38, ZFP36, ZNF706

Column: Table_2.xlsx-DGEA_cDC1_TC_vs_HT-Unnamed_0
Caption: Click here for additional data file
Genes (97): ANXA1, ANXA2, ATP5IF1, AXL, BHLHE40, C1orf56, CAP1, CAPZA1, CCND1, CD37, CD69, CDC42, CST3, CTSH, CXCL9, DNAJB1, DNASE1L3, DUSP4, EEF1B2, EEF1G, EIF5A, EPSTI1, EZH2, FABP5, FCGRT, GADD45B, H2AC19, H4C3, HLA-DPB1, HLA-DQB2, HSP90AA1, HSPA1A, HSPA1B, HSPA5, IFI16, IFI30, IFITM2, IFITM3, IRF1, IRF7, ISG15, ISG20, JUND, LAG3, LAP3, LDHA, LGALS2, LITAF, LTB, LTC4S, LY6E, MARCKSL1, METRNL, MNDA, MS4A7, MX1, MX2, NAMPT, NAPA, NAPSA, NUCLEOLIN, PARP14, PHLDA2, PLAC8, PLBD1, PNRC1, POMP, PPA1, PPP1CB, PSMA4, PSME2, PTRHD1, RAB11FIP1, RAB32, RACK1, RGS1, RNASE6, RUNX3, S100A11, S100A4, S100A6, SAMD9L, SERPINB1, SERPINB9, SFT2D2, SP110, SPCS2, STAT1, TIMP1, TMEM14C, TNF, TNFSF10, TPM3, TXN, TYMP, VCAM1, WARS1

Column: Table_2.xlsx-DGEA_cDC2like_TC_vs_HT-Unnamed_0
Caption: Click here for additional data file
Genes (158): ADAM19, ALOX5AP, ANXA2, APOC2, ARF6, ATF3, ATF5, BCL2A1, BTF3, C1QA, C1QB, C1QC, C1orf56, CACNA2D3, CALR, CAPG, CARD16, CCL3, CCL3L1, CCL4, CCL4L2, CD14, CD1A, CD37, CD40, CD52, CD63, CD69, CD80, CD83, CD9, CDC42SE1, CDKN1A, CFP, CLEC10A, CMTM6, COXFA4L3, CST7, CSTA, CTNNB1, CTSB, CTSD, CXCL8, DNAJB1, DNASE1L3, DUSP2, EEF1B2, EEF1G, EIF3L, EPSTI1, FPR1, G0S2, GBP1, GLIPR2, GLUL, GPR183, GSTP1, GTF2A2, H4C3, HBEGF, HNRNPH1, HSP90AA1, HSPA1A, HSPA1B, HSPA5, IDO1, IER3, IFI6, IFITM1, IFITM3, IL1B, IL1R2, IL1RN, IL4I1, IL7R, ISG15, ISG20, JAML, KDM6B, LCP2, LDHA, LGALS1, LGALS2, LILRB1, LILRB2, LILRB4, LITAF, LMNA, LY6E, LYST, LYZ, METRNL, MT2A, MX1, MXD1, MYADM, NACA, NAMPT, NFKB1, NFKBIA, NINJ1, NME2, NOP53, NR4A1, NR4A3, PARP14, PDIA3, PHACTR1, PHLDA2, PKIB, PLAC8, PLAUR, PPP1R14A, PPP1R15A, PRDX1, PSME2, PTGS2, PTMS, PTRHD1, RACK1, RALA, RASGEF1B, RGCC, RGS1, RNASE6, RUNX3, S100A10, S100A11, S100A4, S100A6, S100A9, S100B, SAMD9L, SAMSN1, SDF2L1, SERPINB1, SERPINB9, SLC16A3, SLC25A6, SLC2A3, SOCS3, SOD2, STAT1, TGFBI, TIMP1, TMEM14C, TNF, TNFAIP2, TPM4, TXN, TXNIP, TYMP, UPP1, VAMP5, VEGFA, VIM, WARS1, YWHAH

Column: Table_2.xlsx-DGEA_DC5_TC_vs_HT-Unnamed_0
Caption: Click here for additional data file
Genes (807): ABRACL, ACBD5, ACOT7, ACSM3, ACTN4, ACYP2, ADAM19, ADAP2, ADI1, ADISSP, AGO3, AKT1S1, ALCAM, ALKBH7, ALOX5, ALOX5AP, ANAPC16, ANKRD11, ANTKMT, ANXA4, AOAH, AP1S2, AP2A2, APOBEC3G, APOC1, APP, APRT, AQP3, AREG, ARF1, ARF5, ARF6, ARHGAP18, ARHGAP9, ARHGDIA, ARID1B, ARIH1, ARIH2, ARL4C, ARL6IP4, ARPC1B, ARRDC1, ASAH1, ASH1L, ATF3, ATF4, ATF5, ATP11B, ATP1A1, ATP1B3, ATP2B4, ATP5F1D, ATP5IF1, ATP5MC1, ATP5MC2, ATP5MG, ATP6V0D1, ATP6V1E1, AXL, BACC1, BAZ1A, BBIP1, BCL11A, BCL3, BCL7C, BHLHE40, BLOC1S1, BLOC1S2, BLTP1, BPTF, BRAP, BRD4, BRI3, BTG1, BTG2, C12orf75, C19orf38, C1QBP, C1orf162, C1orf56, CA2, CACNA2D3, CALCRL, CALHM6, CALR, CANX, CAP1, CAPNS1, CAPRIN1, CARD16, CASP1, CASP4, CAT, CCDC69, CCDC88A, CCL3, CCND2, CCND3, CCNG2, CD2, CD2AP, CD300A, CD302, CD33, CD37, CD47, CD48, CD52, CD55, CD58, CD69, CD72, CD80, CD82, CD99, CDC37, CDC42, CDC42SE1, CDC73, CDKN1A, CDV3, CDYL, CELF2, CENPX, CEP63, CERK, CFLAR, CFP, CHAF1A, CHCHD2, CHCHD5, CHD1, CHD4, CHD9, CHFR, CHML, CIAO2A, CIAO2B, CIITA, CIMAP1B, CIRBP, CISH, CKS1B, CLEC10A, CLEC12A, CLIC3, CLNS1A, CLTB, CMTM6, CNN2, CNOT1, CNPY3, COA1, COA5, COL24A1, COMMD6, COMMD9, COPB1, COPS9, COQ7, CORO1A, COX14, COXFA4L3, CPPED1, CPVL, CRIP1, CSF2RB, CST7, CSTA, CTNNA1, CTNNB1, CTSA, CXorf38, CYB561A3, CYFIP2, CYTH4, DAB2, DAP, DDAH2, DDIT4, DDOST, DDX21, DDX39B, DDX3X, DDX50, DDX52, DEK, DHPS, DHX36, DIAPH1, DNAJA1, DNAJC4, DNASE1L3, DNPH1, DPM3, DPYSL2, DSE, DUSP1, DUSP4, DUSP5, DYNC1I2, EBPL, ECE1, EDEM1, EDF1, EEF1A1, EEF1B2, EEF1D, EEF1E1, EEF1G, EIF2AK2, EIF3E, EIF3F, EIF3G, EIF3H, EIF3J, EIF3K, EIF3L, EIF3M, EIF4A1, EIF4EBP2, EIF4G1, EIF4G2, EMB, EML4, EMP1, EMP3, ENDOG, ENTPD1, EPSTI1, ERP29, EXOSC1, EZR, FADS1, FAM107B, FAM174C, FAM204A, FAU, FCER1G, FCGRT, FCHSD2, FDPS, FEM1B, FGD2, FIBP, FOSB, FOXN3, FPR1, FUBP1, FYTTD1, FZR1, GABARAP, GABARAPL2, GBP1, GET3, GHRL, GLRX, GLUL, GNA15, GNAI3, GNB1, GNB4, GNG7, GOLGA4, GPAA1, GPBP1L1, GPR132, GPR137B, GPR153, GPR183, GPR65, GPR82, GPX4, GRINA, GRK2, GRK3, GSPT1, GSTP1, GTF2A2, GYPC, GZMB, H1-3, H1-4, H2AC19, H4C3, HAMP, HAUS4, HAVCR2, HCK, HDAC1, HDLBP, HEXA, HIGD2A, HINT1, HIP1, HIPK2, HIVEP1, HIVEP2, HLA-A, HLA-DPA1, HLA-DPB1, HLA-DQA1, HLA-DQA2, HMGB2, HMGN3, HNRNPA1, HNRNPA2B1, HNRNPA3, HNRNPH1, HNRNPM, HNRNPU, HOMER1, HSD17B12, HSP90AA1, HSPA1B, HSPA5, HSPD1, HUWE1, ICAM3, ID2, IDS, IER5, IFI16, IFI44, IFI44L, IFITM1, IFITM2, IFITM3, IFRD1, IFT20, IGF2R, IGFLR1, IGLON5, IKZF2, IL13RA1, IL4I1, IL7R, IMPDH2, INTS6, IRF2BP2, IRF4, IRF7, ISCU, ISG15, ISG20, ITGAE, ITGB2, ITM2C, JAK2, JCHAIN, JOSD1, JUND, KCNK6, KDM2A, KDM6B, KHDRBS1, KIF2A, KLF3, KLF4, KMO, KPNA1, KPNB1, KRTCAP2, LAMP2, LAMTOR2, LAMTOR4, LAP3, LARP4, LCP1, LCP2, LDHA, LDLRAD4, LENG8, LGALS1, LGALS2, LGALS3, LGMN, LILRA5, LILRB1, LILRB4, LIMD2, LIMS1, LMNA, LPXN, LRRC25, LRRC59, LRRC8C, LRRFIP1, LSM5, LSM7, LTA4H, LY6E, LY86, LYN, LYST, LYZ, MAFG, MAGT1, MALT1, MAN1A1, MAP2K2, MAP3K8, MAP4, MCL1, MCRS1, MDFIC, MDH2, MED28, MEF2A, MEF2D, METTL23, METTL26, MGAT1, MGST2, MICOS10, MICOS13, MKKS, MMP24OS, MNDA, MOB1B, MOB3B, MORF4L2, MPG, MPHOSPH8, MPLKIP, MRPL22, MRPL40, MRPL43, MRPL57, MRPS21, MRPS23, MRPS24, MRPS26, MRPS28, MRPS34, MS4A6A, MS4A7, MSL3, MSN, MT2A, MTCH2, MTIF3, MTLN, MTREX, MVD, MX1, MX2, MYADM, MYCL, MYG1, MYH9, MYO1G, N4BP2, NAA38, NACA, NAGK, NAIP, NAPG, NAPSA, NCF1, NCK1, NCOA4, NCOR2, NDUFA12, NDUFA13, NDUFAB1, NDUFB10, NDUFB4, NDUFB5, NDUFC1, NDUFC2, NDUFS7, NEMF, NENF, NFAT5, NFIC, NFKB1, NFKBIA, NIBAN1, NINJ1, NIPBL, NKG7, NME2, NME3, NOP53, NOPCHAP1, NOTCH1, NR3C1, NR4A1, NR4A2, NR4A3, NRARP, NSUN2, NUB1, NUBPL, NUCB2, NUCLEOLIN, NUDCD2, NUP98, NUTF2, NXT1, OAS2, OPN3, ORMDL1, OS9, OSTF1, OTULIN, OXLD1, P2RY14, PABPC4, PAG1, PAIP1, PALD1, PAM16, PANK3, PARP14, PCMT1, PDCD2, PDE4B, PDHB, PDIA3, PDIA4, PDIA6, PDLIM2, PDLIM7, PDS5B, PDXK, PEA15, PFDN5, PFKFB3, PGK1, PGLS, PHACTR1, PHB2, PHLDA2, PICALM, PIK3CG, PIK3R5, PIM2, PIN1, PIP4K2A, PIP5K1A, PITPNA, PITPNB, PKIB, PLA1A, PLAAT3, PLAU, PLAUR, PLEC, PLEKHO1, PLIN3, PMEPA1, POLB, POLD4, POLR2I, POLR2J, POLR2J3, POMC, PPAN, PPDPF, PPID, PPIF, PPP1CB, PPP1CC, PPP1R14A, PPP1R15A, PPP1R16B, PPP2CA, PPP6R1, PQBP1, PRELID1, PRKRA, PRKX, PRMT9, PRRC2C, PSMD14, PSMG2, PSMG4, PTBP3, PTGDS, PTPMT1, PTPN1, PTPN12, PTPRE, PTRHD1, PXDC1, PYCARD, PYURF, RAB11FIP1, RAB14, RAB1A, RAB21, RAB31, RABGGTB, RACK1, RALA, RASGEF1B, RASSF2, RASSF3, RASSF5, RBIS, RBM17, RCSD1, REL, RFC1, RFTN1, RGCC, RGS1, RGS16, RNASE6, RNASEH2B, RNASEK, RNASET2, RNF130, RNF168, RNF19B, RNF213, RNH1, RPA2, RPP38, RRBP1, RSF1, RTCB, RTN4, RTRAF, RUFY1, RUNX1, RUNX3, RWDD1, S100A10, S100A11, S100A4, S100A6, SAMD9L, SCAND1, SCLT1, SCT, SDF2L1, SDHD, SEC61B, SEC61G, SEC63, SEL1L3, SELENOK, SELENOS, SEMA7A, SEPTIN1, SERP1, SERPINB9, SERPINF1, SF3B2, SFPQ, SH3BP2, SH3GLB1, SIGLEC10, SIPA1L1, SKIL, SLC15A4, SLC16A3, SLC25A3, SLC25A36, SLC25A39, SLC25A5, SLC25A6, SLC39A10, SLC7A5, SMAD4, SMAP2, SMDT1, SMIM14, SMIM26, SNRNP25, SNRNP27, SNRNP40, SNRNP70, SNRPE, SNU13, SOCS1, SOCS3, SOX4, SP110, SPCS1, SPN, SPOCK2, SPOP, SPSB3, SPTLC2, SRBD1, SRC, SREK1, SRI, SSR2, ST8SIA4, STAT1, STIM2, STK17B, STK38L, STMN1, STMP1, SUCLG1, SUCNR1, SUGP2, SUPT5H, SURF1, SYNCRIP, TAMALIN, TAP1, TARDBP, TARS1, TAX1BP1, TBC1D1, TBL1XR1, TCF4, TES, TET2, TFEC, TFPT, THBD, THRAP3, TIMP1, TLE5, TM9SF3, TMA7, TMBIM6, TMCO1, TMED2, TMED3, TMEM107, TMEM14B, TMEM14C, TMEM230, TMEM243, TMEM35B, TMEM45A, TMEM8B, TMSB4X, TNFAIP8, TNFRSF14, TNFSF10, TNFSF13B, TNIP1, TNIP2, TNNI2, TNRC6B, TOMM5, TOMM6, TOMM7, TPM3, TPM4, TRA2A, TRA2B, TRABD, TRADD, TRAF3IP3, TRAPPC5, TRIB1, TRIM22, TRIM38, TSPAN13, TSPYL2, TSR3, TTC3, TUBA1A, TXNIP, TXNL1, TYMP, U2AF1L4, UBA6, UBE2I, UBE2Q1, UBL3, UFL1, UFM1, UGCG, UPF2, UPK3A, UQCRH, USP22, USP3, USP9Y, UXT, VAMP5, VASP, VDAC3, VMA22, VMP1, VPS26A, VSIR, WDR44, WDR83OS, XAF1, XBP1, XPO1, YPEL3, YWHAH, YWHAZ, ZBTB18, ZMIZ1, ZNF10, ZNF331, ZNF385A, ZNF511, ZNF721, ZNF791, ZNHIT3, ZYX

Column: Table_4.xlsx-RL_pairs_enriched_in_TC-ligand
Caption: different communities in the DC lineages across TC and HT ( Figures 2A-C ; **Table S4**)  Click here for additional data file
Genes (20): ANXA1, CADM1, CCL19, CD40LG, CD86, CLEC2B, CXCL10, CXCL11, CXCL9, FCER2, GAS6, ICAM1, IFNG, IL1B, NECTIN2, TIGIT, TNF, TNFSF13B, XCL1, XCL2

Column: Table_4.xlsx-RL_pairs_enriched_in_TC-receptor
Caption: different communities in the DC lineages across TC and HT ( Figures 2A-C ; **Table S4**)  Click here for additional data file
Genes (15): AXL, CADM1, CCR7, CD40, CTLA4, CXCR3, FPR1, IL1R2, KLRB1, NECTIN2, TIGIT, TNFRSF13B, TNFRSF17, TNFRSF1B, XCR1

Column: Table_4.xlsx-RL_pairs_enriched_in_HT-ligand
Caption: different communities in the DC lineages across TC and HT ( Figures 2A-C ; **Table S4**)  Click here for additional data file
Genes (33): APP, CADM1, CCL19, CCL20, CD274, CD69, CD80, CD86, CXCL10, CXCL11, CXCL13, CXCL9, FCER2, GAS6, HLA-DMB, HLA-DOB, HLA-DPA1, HLA-DPB1, HLA-DQA1, HLA-DQA2, HLA-DQB1, HLA-DRA, HLA-DRB1, HLA-DRB5, ICAM1, LGALS9, MPZL1, SPP1, TNF, TNFSF13B, VEGFA, XCL1, XCL2

Column: Table_4.xlsx-RL_pairs_enriched_in_HT-receptor
Caption: different communities in the DC lineages across TC and HT ( Figures 2A-C ; **Table S4**)  Click here for additional data file
Genes (18): AXL, CADM1, CCR6, CCR7, CD274, CD4, CD44, CD74, CTLA4, CXCR3, FLT1, KLRB1, MPZL1, PDCD1, TNFRSF13B, TNFRSF13C, TNFRSF1B, XCR1

Column: Table_4.xlsx-RL_pairs_enriched_in_HT-pathway_name
Caption: different communities in the DC lineages across TC and HT ( Figures 2A-C ; **Table S4**)  Click here for additional data file
Genes (11): APP, CD274, CD80, CD86, CRYGC, FCER2, MPZ, SPP1, TNF, TNFSF13B, VEGFA

Column: Table_1.xlsx-DGEA_all_MNP_FC2_p005-Unnamed_0
Caption: Click here for additional data file
Genes (667): ABCA1, ABHD17C, ACOT13, ACOT7, ACP5, ACSL1, ACSL4, ACTG1, ACY3, ADGRE5, AGTRAP, AIF1, ALDH2, ALOX5AP, ANKRD22, ANKRD28, ANKRD33B, ANP32B, ANPEP, ANXA5, ANXA6, AOC1, AP1S2, APEX1, APLP2, APOBEC3A, APOC1, APOC2, APOE, APOL6, AQP9, ARAP2, AREG, ARHGAP10, ARHGAP22, ARID1B, ARID5B, ARL4C, ASAH1, ASB2, ATAD2, ATF5, ATOX1, ATP13A3, ATP2B1, BACC1, BASP1, BATF3, BCAT1, BCL2A1, BCL2L11, BIRC3, BLVRB, BNIP3, BNIP3L, BST2, BTG1, C12orf75, C1QA, C1QB, C1QBP, C1QC, C1orf54, C5AR1, CA12, CADM1, CALCRL, CAMK2D, CAPG, CCDC126, CCDC50, CCL17, CCL19, CCL2, CCL20, CCL21, CCL22, CCL23, CCL3, CCL3L1, CCL4, CCL4L2, CCL5, CCL8, CCND1, CCND3, CCNL1, CCR7, CD14, CD163, CD1A, CD1C, CD1E, CD2, CD200, CD207, CD274, CD300E, CD36, CD37, CD40, CD44, CD52, CD55, CD59, CD63, CD69, CD70, CD74, CD80, CD83, CD86, CD93, CDH1, CDKN1C, CEBPB, CEMIP, CENPF, CENPW, CEP135, CEP350, CERS6, CES1, CFD, CFP, CHD3, CKLF, CKS1B, CKS2, CLEC10A, CLEC12A, CLEC9A, CLIC3, CLNK, CLPTM1, CLSPN, CMPK2, CORO1A, COX5A, COXFA4L3, CPD, CPNE3, CPVL, CRADD, CREG1, CRIP1, CRLF2, CSF1R, CSF2RA, CSF3, CSF3R, CSGALNACT2, CSRNP1, CST3, CST7, CSTB, CTSB, CTSC, CTSD, CTSL, CTSS, CTSV, CXCL1, CXCL10, CXCL11, CXCL2, CXCL3, CXCL5, CXCL8, CXCL9, CYB561A3, CYB5A, CYBB, CYP1B1, CYTH1, CYTIP, DAB2, DAPP1, DCTPP1, DEK, DLL1, DNAAF1, DNASE1L3, DRAM1, DUSP4, DUSP5, DUSP6, DUT, DYNLT1, EBI3, EDN1, EEF1A1, EEF1B2, EGR1, EHD1, EIF2AK2, ELL2, EMP1, ENPP1, ENSA, EPSTI1, EREG, ERICH1, ERO1A, ERP29, ERRFI1, ETS2, ETV3, EVI2B, F3, FABP5, FBXL5, FCER1A, FCGBP, FCGR3A, FCN1, FGR, FLT1, FN1, FNBP1, FNDC3B, FNIP2, FOS, FOSB, FOXP1, FPR1, FPR3, FSCN1, FTH1, FTL, FUCA1, FYB1, FYTTD1, G0S2, GABARAPL1, GABARAPL2, GADD45A, GAS6, GBP1, GBP4, GBP5, GCH1, GCSAM, GGCT, GINS2, GK, GLS, GLUL, GNG2, GNS, GPBAR1, GPBP1, GPCPD1, GPR157, GPX4, GRSF1, GSTP1, GZMB, H1-2, H1-3, H2AC19, H2AZ1, H4C3, HAMP, HBEGF, HELLS, HERC5, HERPUD1, HES1, HES4, HIF1A, HINT1, HIVEP1, HLA-DOB, HLA-DPA1, HLA-DPB1, HLA-DQA2, HLA-DQB2, HLA-DRB1, HLA-DRB5, HMGB1, HMGB2, HMGN1, HMGN2, HMGN3, HMSD, HNRNPAB, HSPE1, ICAM1, ID2, IDO1, IER2, IER3, IFI27, IFI30, IFI35, IFI44, IFI44L, IFI6, IFIH1, IFIT1, IFIT2, IFIT3, IFITM1, IFITM2, IFITM3, IL15, IL18, IL1A, IL1B, IL1RN, IL22RA2, IL23A, IL24, IL32, IL3RA, IL4I1, IL6, IL7R, INHBA, INSM1, IRF1, IRF4, IRF7, IRF8, ISCU, ISG15, ISG20, ITGAX, ITGB1, ITGB8, ITM2B, IVNS1ABP, JAML, JCHAIN, JUN, JUNB, JUND, KDM2B, KDM6B, KIF2A, KLF10, KLF2, KLF4, KYNU, LAD1, LAMP3, LAP3, LCP2, LDHB, LDLRAD4, LGALS2, LGALS9, LILRA4, LILRB2, LIMA1, LIMCH1, LIMD2, LMNA, LRG1, LRRK2, LSM6, LSP1, LST1, LTA4H, LTB, LY6E, LY75, LYST, MAFB, MALT1, MAP3K1, MAP3K14, MAP4K4, MARCKS, MARCKSL1, MARCO, MCEMP1, MCM5, MCM7, MGLL, MKI67, MMP1, MMP10, MMP12, MMP14, MMP19, MMP9, MPEG1, MPZL1, MREG, MS4A6A, MSR1, MT1E, MT1F, MT1G, MT1M, MT1X, MT2A, MUCL1, MX1, MX2, MXD1, MYL12A, MYO1F, MZT2A, NAA25, NAAA, NABP1, NAMPT, NASP, NCCRP1, NCF1, NDE1, NDRG2, NET1, NFIL3, NFKB1, NFKBIA, NFKBIZ, NIBAN1, NINJ1, NKG7, NLRP3, NME1, NME4, NMRK1, NOPCHAP1, NPM1, NR4A1, NRIP3, NRP2, NT5C3A, NT5E, NUB1, NUCKS1, NUCLEOLIN, NUP214, OAS1, OAS2, OAS3, OASL, OLR1, OPN3, OSBPL8, OSM, OSTF1, P2RY14, PAG1, PARK7, PARP14, PCLAF, PCNA, PDE4B, PDE4DIP, PECAM1, PELI1, PFKFB3, PHLDA1, PIK3AP1, PKIB, PLAAT3, PLAC8, PLAUR, PLD4, PLEK2, PLEKHA5, PLIN2, PMP22, PNRC1, POGLUT1, POLD1, POU2F2, PPA1, PPBP, PPIF, PPM1N, PPP1R14A, PPP1R14B, PPT1, PRAM1, PRDX1, PRNP, PSAP, PSMB9, PTCH2, PTGDS, PTGS2, PTMA, PTMS, PTPN1, PTTG1, PTX3, QSOX1, RAB13, RAB32, RAB7B, RAB8B, RAB9A, RAMP1, RAN, RANBP1, RASSF4, RCAN1, REL, RELB, RFTN1, RGCC, RGS1, RGS10, RGS11, RHOB, RIGI, RIN2, RIPOR2, RNASE1, RNASEH2C, RNF144B, RNF213, RPA3, RSAD2, RUFY3, RUNX3, S100A12, S100A2, S100A4, S100A8, S100A9, S100B, SAMD9, SAMD9L, SAMSN1, SAT1, SCCPDH, SCT, SDC2, SDC4, SEC61B, SELL, SEPTIN6, SERPINB1, SERPINB2, SERPINF1, SHTN1, SIAH2, SIGLEC6, SINHCAF, SIRAL2, SLAMF1, SLAMF9, SLBP, SLC11A1, SLC16A10, SLC20A1, SLC25A37, SLC25A5, SLC2A3, SLC39A8, SLC7A11, SLC7A7, SLCO4A1, SLCO5A1, SMOX, SNAPC1, SNRNP25, SNRPD1, SNX3, SNX31, SNX9, SOCS1, SOCS2, SOCS3, SOD2, SOX4, SP110, SPIB, SPP1, SRGN, SRP19, STAT1, STK4, STMN1, STXBP2, SULF2, SUSD1, SWAP70, SYNGR2, TACSTD2, TAP1, TBC1D4, TCF4, TCF7L2, TFRC, TGFBI, THBD, THBS1, TIMP1, TK1, TKT, TLR10, TM4SF1, TMEM14A, TMEM176A, TMEM176B, TMSB4X, TNF, TNFAIP2, TNFAIP3, TNFAIP6, TNFRSF1B, TNFRSF21, TNFSF10, TNFSF13B, TNFSF15, TNIP1, TNIP3, TRAF1, TRAFD1, TREM1, TREML1, TRIM22, TRIP10, TRPM2, TSC22D1, TSPAN13, TSPAN33, TSPO, TSTD1, TUBA1A, TUBA1B, TUBA1C, TUBB, TUBB1, TVP23A, TXN, TXNIP, TYMP, TYMS, UBD, UBE2C, UBE2L6, UBE2S, UBXN11, UGCG, UPP1, USP12, USP18, VAMP5, VCAN, VEGFA, VMO1, VMP1, VOPP1, WARS1, WDFY4, WTAP, XAF1, XCR1, YBX3, YWHAH, YWHAQ, ZBTB10, ZEB2, ZFP36, ZFP36L1, ZFP36L2, ZFYVE16

Column: Table_1.xlsx-DGEA_all_MNP_FC2_p005-gene
Caption: Click here for additional data file
Genes (659): ABCA1, ABHD17C, ACOT13, ACOT7, ACP5, ACSL1, ACSL4, ACTG1, ACY3, ADGRE5, AGTRAP, AIF1, ALDH2, ALOX5AP, ANKRD22, ANKRD28, ANKRD33B, ANP32B, ANPEP, ANXA5, ANXA6, AOC1, AP1S2, APEX1, APLP2, APOBEC3A, APOC1, APOC2, APOE, APOL6, AQP9, ARAP2, AREG, ARHGAP10, ARHGAP22, ARID1B, ARID5B, ARL4C, ASAH1, ASB2, ATAD2, ATF5, ATOX1, ATP13A3, ATP2B1, BACC1, BASP1, BATF3, BCAT1, BCL2A1, BCL2L11, BIRC3, BLVRB, BNIP3, BNIP3L, BST2, BTG1, C12orf75, C1QA, C1QB, C1QBP, C1QC, C1orf54, C5AR1, CA12, CADM1, CALCRL, CAMK2D, CAPG, CCDC126, CCDC50, CCL17, CCL19, CCL2, CCL20, CCL22, CCL3, CCL3L1, CCL4, CCL4L2, CCL5, CCL8, CCND1, CCND3, CCNL1, CCR7, CD14, CD163, CD1A, CD1C, CD1E, CD2, CD200, CD207, CD274, CD300E, CD36, CD37, CD40, CD44, CD52, CD55, CD59, CD63, CD69, CD70, CD74, CD80, CD83, CD86, CD93, CDH1, CDKN1C, CEBPB, CEMIP, CENPF, CENPW, CEP135, CEP350, CERS6, CES1, CFD, CFP, CHD3, CKLF, CKS1B, CKS2, CLEC10A, CLEC12A, CLEC9A, CLIC3, CLNK, CLPTM1, CLSPN, CMPK2, CORO1A, COX5A, COXFA4L3, CPD, CPNE3, CPVL, CRADD, CREG1, CRIP1, CRLF2, CSF1R, CSF2RA, CSF3, CSF3R, CSGALNACT2, CSRNP1, CST3, CST7, CSTB, CTSB, CTSC, CTSD, CTSL, CTSS, CXCL1, CXCL10, CXCL11, CXCL2, CXCL3, CXCL5, CXCL8, CXCL9, CYB561A3, CYB5A, CYBB, CYP1B1, CYTH1, CYTIP, DAB2, DAPP1, DCTPP1, DEK, DLL1, DNAAF1, DNASE1L3, DRAM1, DUSP4, DUSP5, DUSP6, DUT, DYNLT1, EBI3, EDN1, EEF1A1, EEF1B2, EGR1, EHD1, EIF2AK2, ELL2, EMP1, ENPP1, ENSA, EPSTI1, EREG, ERICH1, ERO1A, ERP29, ERRFI1, ETS2, ETV3, EVI2B, F3, FABP5, FBXL5, FCER1A, FCGBP, FCGR3A, FCN1, FGR, FLT1, FN1, FNBP1, FNDC3B, FNIP2, FOS, FOSB, FOXP1, FPR1, FPR3, FSCN1, FTH1, FTL, FUCA1, FYB1, FYTTD1, G0S2, GABARAPL1, GABARAPL2, GADD45A, GAS6, GBP1, GBP4, GBP5, GCH1, GCSAM, GGCT, GINS2, GK, GLS, GLUL, GNG2, GNS, GPBAR1, GPBP1, GPCPD1, GPR157, GPX4, GRSF1, GSTP1, GZMB, H1-2, H1-3, H2AC19, H2AZ1, H4C3, HAMP, HBEGF, HELLS, HERC5, HERPUD1, HES1, HES4, HIF1A, HINT1, HIVEP1, HLA-DOB, HLA-DPA1, HLA-DPB1, HLA-DQA2, HLA-DQB2, HLA-DRB1, HLA-DRB5, HMGB1, HMGB2, HMGN1, HMGN2, HMGN3, HMSD, HNRNPAB, HSPE1, ICAM1, ID2, IDO1, IER2, IER3, IFI27, IFI30, IFI35, IFI44, IFI44L, IFI6, IFIH1, IFIT1, IFIT2, IFIT3, IFITM1, IFITM2, IFITM3, IL15, IL18, IL1A, IL1B, IL1RN, IL22RA2, IL23A, IL24, IL32, IL3RA, IL4I1, IL6, IL7R, INHBA, INSM1, IRF1, IRF4, IRF7, IRF8, ISCU, ISG15, ISG20, ITGAX, ITGB1, ITGB8, ITM2B, IVNS1ABP, JAML, JCHAIN, JUN, JUNB, JUND, KDM2B, KDM6B, KIF2A, KLF10, KLF2, KLF4, KYNU, LAD1, LAMP3, LAP3, LCP2, LDHB, LDLRAD4, LGALS2, LGALS9, LILRA4, LILRB2, LIMA1, LIMCH1, LIMD2, LMNA, LRG1, LRRK2, LSM6, LSP1, LST1, LTA4H, LTB, LY6E, LY75, LYST, MAFB, MALT1, MAP3K1, MAP3K14, MAP4K4, MARCKS, MARCKSL1, MARCO, MCEMP1, MCM5, MCM7, MGLL, MKI67, MMP1, MMP10, MMP12, MMP14, MMP19, MMP9, MPEG1, MPZL1, MREG, MS4A6A, MSR1, MT1E, MT1F, MT1G, MT1M, MT1X, MT2A, MUCL1, MX1, MX2, MXD1, MYL12A, MYO1F, MZT2A, NAA25, NAAA, NABP1, NAMPT, NASP, NCCRP1, NCF1, NDE1, NDRG2, NET1, NFIL3, NFKB1, NFKBIA, NFKBIZ, NIBAN1, NINJ1, NKG7, NLRP3, NME1, NME4, NMRK1, NOPCHAP1, NPM1, NR4A1, NRIP3, NRP2, NT5C3A, NT5E, NUB1, NUCKS1, NUCLEOLIN, NUP214, OAS1, OAS2, OAS3, OASL, OLR1, OPN3, OSBPL8, OSM, OSTF1, P2RY14, PAG1, PARK7, PARP14, PCLAF, PCNA, PDE4B, PDE4DIP, PECAM1, PELI1, PFKFB3, PHLDA1, PIK3AP1, PKIB, PLAAT3, PLAC8, PLAUR, PLD4, PLEK2, PLEKHA5, PLIN2, PMP22, PNRC1, POGLUT1, POLD1, POU2F2, PPA1, PPBP, PPIF, PPM1N, PPP1R14A, PPP1R14B, PPT1, PRAM1, PRDX1, PRNP, PSAP, PSMB9, PTCH2, PTGDS, PTGS2, PTMA, PTMS, PTPN1, PTTG1, PTX3, QSOX1, RAB13, RAB32, RAB7B, RAB8B, RAB9A, RAMP1, RAN, RANBP1, RASSF4, RCAN1, REL, RELB, RFTN1, RGCC, RGS1, RGS10, RHOB, RIGI, RIN2, RIPOR2, RNASE1, RNASEH2C, RNF144B, RNF213, RPA3, RSAD2, RUFY3, RUNX3, S100A12, S100A2, S100A4, S100A8, S100A9, S100B, SAMD9, SAMD9L, SAMSN1, SAT1, SCT, SDC2, SDC4, SEC61B, SELL, SEPTIN6, SERPINB1, SERPINB2, SERPINF1, SHTN1, SIAH2, SIGLEC6, SINHCAF, SIRAL2, SLAMF1, SLAMF9, SLBP, SLC11A1, SLC16A10, SLC20A1, SLC25A37, SLC25A5, SLC2A3, SLC39A8, SLC7A11, SLC7A7, SLCO4A1, SLCO5A1, SMOX, SNAPC1, SNRNP25, SNRPD1, SNX3, SNX9, SOCS1, SOCS2, SOCS3, SOD2, SOX4, SP110, SPIB, SPP1, SRGN, SRP19, STAT1, STK4, STMN1, STXBP2, SULF2, SUSD1, SWAP70, SYNGR2, TACSTD2, TAP1, TBC1D4, TCF4, TCF7L2, TFRC, TGFBI, THBD, THBS1, TIMP1, TK1, TKT, TLR10, TM4SF1, TMEM14A, TMEM176A, TMEM176B, TMSB4X, TNF, TNFAIP2, TNFAIP3, TNFAIP6, TNFRSF1B, TNFRSF21, TNFSF10, TNFSF13B, TNFSF15, TNIP1, TNIP3, TRAF1, TRAFD1, TREM1, TREML1, TRIM22, TRIP10, TSC22D1, TSPAN13, TSPAN33, TSPO, TSTD1, TUBA1A, TUBA1B, TUBA1C, TUBB, TVP23A, TXN, TXNIP, TYMP, TYMS, UBD, UBE2C, UBE2L6, UBE2S, UBXN11, UGCG, UPP1, USP12, USP18, VAMP5, VCAN, VEGFA, VMO1, VMP1, VOPP1, WARS1, WDFY4, WTAP, XAF1, XCR1, YBX3, YWHAH, YWHAQ, ZBTB10, ZEB2, ZFP36, ZFP36L1, ZFP36L2, ZFYVE16

Column: Table_1.xlsx-DGEA_allMNP_FC2_p001_membrane-gene
Caption: Click here for additional data file
Genes (224): ABCA1, ABHD17C, ACSL1, ACSL4, ACTG1, ADGRE5, AGTRAP, AIF1, ANPEP, AOC1, APLP2, AQP9, ARHGAP10, ARID1B, ARL4C, ATP2B1, BASP1, BST2, C1QBP, C5AR1, CA12, CADM1, CALCRL, CAMK2D, CCR7, CD14, CD163, CD1A, CD1C, CD2, CD200, CD207, CD274, CD300E, CD36, CD40, CD44, CD52, CD55, CD59, CD63, CD70, CD74, CD80, CD83, CD86, CD93, CDH1, CEMIP, CFP, CLEC10A, CLEC12A, CORO1A, CPD, CPNE3, CRLF2, CSF1R, CSF2RA, CSF3R, CST3, CTSB, CTSL, CYBB, CYTH1, DAB2, DAPP1, DLL1, DNAAF1, EBI3, EEF1A1, EHD1, EMP1, ENPP1, EREG, ERRFI1, ETS2, F3, FABP5, FCER1A, FCGR3A, FCN1, FGR, FLT1, FNBP1, FPR1, FPR3, FYB1, GBP1, GBP4, GCSAM, GLUL, GNG2, GPBAR1, GPBP1, GPR157, HBEGF, HINT1, HLA-DPA1, HLA-DPB1, HLA-DQA2, HLA-DQB1, HLA-DQB2, HLA-DRB1, HLA-DRB5, HMGB1, ICAM1, ICAM3, IFI6, IFITM1, IFITM2, IFITM3, IL1A, IL1R2, IL1RN, IL3RA, IL7R, ITGAX, ITGB1, ITGB8, ITM2B, JAML, JUN, LAMP3, LILRA4, LILRB2, LIMA1, LRRK2, LSP1, LST1, LTB, LY6E, MARCKS, MARCKSL1, MARCO, MCEMP1, MGLL, MMP14, MPZL1, MREG, MS4A6A, MSR1, MUCL1, MYO1F, NCF1, NFKBIA, NIBAN1, NINJ1, NKG7, NRP2, NT5E, OAS3, OLR1, OPN3, P2RY14, PAG1, PARK7, PARP14, PECAM1, PIK3AP1, PLAAT3, PLAUR, PLEK2, PLIN2, PMP22, PRAM1, PRNP, PSAP, PTCH2, PTPN1, PTPRE, RAB13, RAB8B, RAB9A, RAMP1, RFTN1, RGS1, RGS10, RHOB, RIGI, RIPOR2, S100A12, S100A8, S100A9, SDC2, SDC4, SELL, SERPINB2, SIGLEC6, SLAMF1, SLC11A1, SLC16A10, SLC20A1, SLC2A3, SLC39A8, SLC7A11, SLC7A7, SLCO4A1, SLCO5A1, SNX9, SRI, STXBP2, SULF2, SWAP70, TACSTD2, TFRC, TGFBI, THBD, TLR10, TNF, TNFRSF1B, TNFRSF21, TNFSF10, TNFSF13B, TNFSF15, TREM1, TREML1, TRIP10, TSPAN13, TSPAN33, UBE2C, VAMP5, VMP1, XCR1, YWHAH
